Paper: PMC5347743
Gene lists read by software from the paper's tables and supplementary files (Rummagene). Names were converted to human gene symbols, whatever the organism studied; row order is not kept.

Column: oncotarget-07-82943.nxml--GENOMIC_CHANGES
Genes (5): CTNNB1, ATM, KRAS, EGFR, MET
